Paper: PMC9433322
Source: Rummagene, which extracts columns of genes from supplementary tables. Genes are given as human symbols even where the study used another organism, and not in the table's order.

Column: 41586_2022_5126_MOESM6_ESM.xlsx-ArrayResults-group2
Caption: with Cas9 electroporation (SLICE) of pooled genome-wide CRISPR-knockout (KO) screens in primary human T cells1**3**  Guide sequences and results of arrayed screen validation
Genes (23): ADORA2A, SIRT7, TGFBR1, TMEM222, PLXNA4, LHX8, CYRIB, CBLB, PDE4C, TGIF2, NFKB2, PIM2, TGFBR2, OTULINL, MOB3C, GTF2I, CYC1, PPIA, PFN1, FKBP1A, NFKBIA, NKX2-6, RASA2

Column: 41586_2022_5126_MOESM12_ESM.xlsx-Fig_ED1f-Gene
Genes (23): PDE4C, PFN1, TGFBR2, FKBP1A, CBLB, PPIA, SIRT7, TMEM222, OTULINL, CYC1, PIM2, NKX2-6, LHX8, PPP1R12C, ADORA2A, TGIF2, CYRIB, MOB3C, PLXNA4, NFKBIA, NFKB2, TGFBR1, GTF2I

Column: 41586_2022_5126_MOESM12_ESM.xlsx-Fig_ED1h-hgnc_symbol
Genes (8): RASA4, NF1, RASAL2, RASGRP1, RASAL1, RASA1, RASA2, RASA3

Column: 41586_2022_5126_MOESM8_ESM.xlsx-Fig_1f-Well
Genes (19): DIO2, ENPP3, C9, F10, C3, F8, PLEKHM1, UBA7, NDUFA2, F9, BAG6, F2, F3, C2, C4A, DIO3, C12orf57, CENPX, C6orf47
